Paper: PMC12446038
Source: Rummagene, which extracts columns of genes from supplementary tables. Genes are given as human symbols even where the study used another organism, and not in the table's order.

Column: Table1.docx-1-Gene_name
Genes (59): BAX LCN2 NLRP3 STING1 CASP3 PARP1 SIRT3 TLR4 SIRT1 IL1B ADIPOQ TLR2 IL1R1 KLF4 AKT1 NFE2L2 RIPK1 MTOR CYBB KL GSDMD ATG5 STAT3 CNR2 LGALS3 P2RX7 TLR9 CEBPB NFKB1 PYCARD PECAM1 TNF MMP2 IL18 CASP8 EZH2 CEBPA CASP1 PIK3R1 EGR1 RIPK3 FOXO3 FGF10 MDM2 HMOX1 GHRL HMGB1 DNMT3A TRPV4 TREM2 RORA HIF1A PTPN11 PPARG DNMT1 PPARGC1A MMP9 CASP4 SOX10

Column: Table1.docx-1-Gene_name_1
Genes (57): FNDC5 CTSB UCP2 GJB1 TREM1 NLRC4 TXNIP NTN1 SPHK1 S1PR2 CGAS PCSK9 TET2 TRAF6 CLEC7A CCR5 GPX4 CX3CL1 PIK3CG DNM1L MAP3K7 TFAM IFNB1 KDM1A S100A9 EIF2AK2 SIRT6 PRDM1 IKZF1 SP1 AIM2 METTL3 SMARCA4 BECN1 ABCG1 HDAC6 TRPM2 ROCK1 C5AR1 PKM AQP5 ALDH2 CDC42 KEAP1 IKBKG BRD4 HDAC4 TNC FOXM1 CD38 NR1D1 XBP1 IRF1 HSF1 ANGPTL4 NT5E TNFAIP3

Column: Table1.docx-1-Gene_name_2
Genes (47): KLF5 PF4 NFE2L1 SLC5A1 PGK1 CMKLR1 TRIM72 HOMER1 TIMP2 IRAK1 SESN2 PPM1D KMT2D PSMB8 PPP1CC FTO WNK1 IL1A TBXA2R METTL14 ATF2 PFKFB3 HK2 BHLHE40 ZBP1 SARM1 CAMP CASP7 GSTP1 SIRT5 PTTG1 ATP6AP2 IRAK3 HVCN1 NPAS4 GSDME PLCG1 PEBP1 CYLD NEDD4 TXN ADAR PDCD4 CFLAR NLRP6 CIRBP PRMT5

Column: Table1.docx-1-Gene_name_3
Genes (38): ERBIN RND3 TMEM59 MPEG1 AZGP1 SIRT4 MARCHF1 MARCHF5 NLRP12 TNFRSF21 ACSS2 WEE1 CDK9 ORMDL3 PHLDA1 TOMM20 TRIM27 NEK7 IRF2 DDX3X PPP1CA APOC3 CLEC5A AOAH FOXQ1 USF2 PRDX3 ANGPTL2 BRCC3 NAT10 GNA12 TUG1 STX4 NSD1 CPEB4 MAP3K11 NSD2 ALKBH5

Column: Table1.docx-1-Gene_name_4
Genes (37): TXNRD3 MINK1 PELP1 VPS4A TRIM59 TRIM16 PHLPP2 APBA3 TRIM52 SUGT1 TIFA TBXAS1 HSPA12A KIF23 RCN1 CLMP TRIM45 USP1 ADARB2 PELI2 CMPK2 DCLK2 CHMP4B SMC4 ADGRA2 GSDMC ARL2 YTHDC1 FAM3A AASS GBP3 NINJ2 TRIM29 KATNAL1 EHF ALPK1 LETMD1
